Paper: PMC6625426
Gene lists read by software from the paper's tables and supplementary files (Rummagene). Names were converted to human gene symbols, whatever the organism studied; row order is not kept.

Column: mmr-20-02-1736.nxml--Protein_ID
Caption: control vs. LPS/IFNγ groups (Table II) and the LPS/IFNγ vs. PGG + LPS/IFNγ groups (**Table III**)  Effect of PGG on LPS/IFNγ-activated BV-2 CellsATX2LSEPT7SNW1WIPF1TYSYAN32BXRN2PIMTPSACOR1BBLMHEMDNTF2TCOFPURA2PPM1GGLOD4
Genes (9): GLOD4, EMD, SNW1, SEPTIN7, BLMH, PPM1G, WIPF1, NUTF2, XRN2
